Source: Rummagene, which extracts columns of genes from supplementary tables. Genes are given as human symbols even where the study used another organism, and not in the table's order.

Genes (7): ALCAM CD34 CD44 ITGB1 MCAM NGFR THY1
Column: 12015_2025_Article_10883.nxml-Table_6-Surface_Stem_Cell_Markers

Paper: PMC12316807
